Source: Rummagene, which extracts columns of genes from supplementary tables. Genes are given as human symbols even where the study used another organism, and not in the table's order.

Genes (13): AHNAK2 DLL4 DTX1 EPHB4 FLT4 IL7 MMRN1 PDPN PROX1 RASSF9 TBX1 TMOD2 WIPF3
Column: mmc1.pdf-1-Gene_name; mmc2.docx-4-Name; mmc4.pdf-10-Gene_name

Genes (8): AHNAK2 DTX1 IL7 MMRN1 RASSF9 TBX1 TMOD2 WIPF3
Column: mmc4.pdf-2-Unnamed_2

Paper: PMC11222939
